Source: Rummagene, which extracts columns of genes from supplementary tables. Genes are given as human symbols even where the study used another organism, and not in the table's order.

Genes (9): SLC6A1, SLC1A5, SLC7A5, SLC1A2, SLC43A1, SLC6A14, SLC7A11, UCP2, SLC1A1
Column: cancers-13-00125.nxml--Chemical_Inhibition
Caption: not least, transporters might be blocked to prevent amino acid influx or efflux [158,159,160], **Table 1**  Targeting of the amino acid transportersTransporterSLC1A1SLC1A2SLC1A5, SLC38A2, SLC7A5In vivo (Cell line derived-xenograft)SLC1A5SLC1A5, SLC7A5SLC6A1SLC6A14SLC7A5SLC7A11In vivo (KRAS Mouse model)In vivo (Murine metastasis model)SLC25A8SLC43A1Drug DeliveryThrough which Transporter

Paper: PMC7796306
